Source: Rummagene, which extracts columns of genes from supplementary tables. Genes are given as human symbols even where the study used another organism, and not in the table's order.

Genes (89): C3 CRCP IRF2 MAP2K4 KLHL21 CST3 SUGT1 FOS IGF2R LILRB2 DYNC1I2 OASL DEGS1 LAIR1 TAPBP MAPK14 CD1D TMT1A MAPK3 RAB5C DYNC1LI2 RNF4 NHLRC3 GALNS MAPK1 ICOSLG ASB6 LGMN CCR1 PJA2 HSPA1B FBXL5 MYC SURF4 NKIRAS1 UBE2K CUL3 OAS2 XAF1 MYD88 LAMTOR1 NUP93 RAB5B EIF2AK2 IL6ST KBTBD8 UFL1 UBE4A RNF19B TMEM179B TRAF7 IRF1 TRIM4 JAK1 LCP2 PPP2R5A TAB1 CD86 ORMDL3 TRIM37 PTEN UBE2D1 FBXW7 CXCL1 ADAR IMPDH1 CYBB CEACAM8 RAB10 IFNLR1 LRRC41 CTSK VAMP3 UBE2W MAVS SOCS5 PGLYRP1 CXCL10 LYZ PELI1 RPS6KA5 VAV3 PLCG1 TXNIP TNF IFIT1 IRAK3 RPS27A PTPN2
Column: mmc6.xlsx-Table_S5-Unnamed_1
Caption: eight miRNAs whose associated mRNA targets were significantly enriched for immune-related functions (Figure 8; **Table S5**)  Table S5. Immune-related pathways associated with mRNA targets of miRNAs that predict antibody levels, related to Figure 8

Paper: PMC10755791
